Gene lists read by software from the paper's tables and supplementary files (Rummagene). Names were converted to human gene symbols, whatever the organism studied; row order is not kept.

Genes (14): ASPSCR1 CSNK1D LRRC45 RAC3 GPS1 CCDC57 DCXR FASN DUS1L WWP2 SLC16A3 RFNG NUDT16 CENPX
Column: DataSheet2.xlsx-Table_S2-Genes_that_within_100_kb_upstream_of_HBV_integration_site
Caption: Click here for additional data file

Paper: PMC8416172
